Paper: PMC8216424
Gene lists read by software from the paper's tables and supplementary files (Rummagene). Names were converted to human gene symbols, whatever the organism studied; row order is not kept.

Column: v1.xml-Table_2-α1_Subunit
Genes (8): CACNA1F CACNA1E CACNA1S CACNA1I CACNA1G CACNA1D CACNA1B CACNA1H
